Paper: PMC13767634
Gene lists read by software from the paper's tables and supplementary files (Rummagene). Names were converted to human gene symbols, whatever the organism studied; row order is not kept.

Column: jci-136-201621-s060.xlsx-Supplementnal_Table_3B-3B_Genesets_used_in_gene_score_analysis_of_human_MKs_related_to_Figure_3C_Figure_3D
Genes (42): CD5L, SDC2, LILRB5, GAL3ST4, PDPN, APOE, LIPA, GATM, KCNQ3, BNIP3, TMEM52B, P2RY13, SPP1, MARCO, SLC40A1, SDC3, OLFML3, HMOX1, OLR1, C3, CTSZ, LPL, SYT6, BHLHE41, LGALS3, TIMD4, CSF1, CCL4, TMIGD3, SALL1, ADM, APOC1, PLXDC2, DOCK4, RGS1, P2RY12, GLDN, ANKH, HAMP, HTRA1, DNASE2, TREM2

Column: jci-136-201621-s060.xlsx-Supplementnal_Table_3B-Unnamed_1
Genes (9): S100A9, CD177, MMP8, MMP9, LCN2, IL1RN, LTF, S100A8, IFITM2

Column: jci-136-201621-s060.xlsx-Supplementnal_Table_3B-Unnamed_2
Genes (17): HLA-DRA, HLA-DRB1, HLA-DPB1, HLA-DRB5, HLA-DMA, HLA-DRB3, HLA-DQA1, HLA-DMB, HLA-DQB2, B2M, HLA-DOA, HLA-DPA1, HLA-DQB1, HLA-DQA2, HLA-DRB4, HLA-DOB, CD74

Column: jci-136-201621-s060.xlsx-Supplementnal_Table_3B-Unnamed_3
Genes (160): CORO1A, AIF1, NR1H3, SLC11A1, P2RY6, CDC42SE1, PAK1, CD14, TMEM175, FCER2, BCR, TUSC2, TYROBP, PRKCE, ADORA2A, SRPX, RAB7A, ITGB3, ANXA11, TICAM2, LEP, TREM2, CNN2, SPG11, FCN1, RARA, ITGAL, NCF2, IRF8, THBS1, VAV3, EIF2AK1, FYN, ELMO1, HMGB1, LYST, RAB20, HAVCR1, SRC, VAMP7, CLCN3, ARL8B, MYH9, ARHGAP12, CLEC7A, NOD2, YES1, LEPR, AGER, XKR6, ARHGAP25, DNM2, TAFA4, GATA2, UNC13D, LIMK1, PRKCD, ITGAV, SH3BP1, MERTK, RAB5A, ICAM3, LYN, VAV2, PLPP4, PIK3CA, LDLR, ELMO2, CD93, NCF4, DOCK1, RUBCN, CRYBA1, MYD88, ANXA1, PECAM1, PIP5K1A, CEACAM4, TGM2, CDC42, RAB11FIP2, CLN3, GAS6, GULP1, XKR7, CEBPE, XKR4, CD36, VPS33B, TLR4, ALOX15, JMJD6, ITGB1, ANXA3, RAB14, SYK, PLD2, ITGB2, FCN2, TYRO3, RAB34, SYT7, ADGRB1, SLC48A1, LRP1, AXL, FCGR2B, GSN, P2RX7, CORO1C, XKR8, FGR, RAB39A, PLA2G5, TIMD4, MEGF10, BIN2, PLD4, IFNG, CLCN2, SLAMF1, MARCO, TM9SF4, FCGR1A, BLTP1, ABCA7, LTAP1, MSR1, MYO7A, TULP1, PLA2G6, ITGAM, NOS2, TREX1, PIKFYVE, MST1R, CD302, ELANE, PEAR1, MESD, BECN1, ABCA1, ELMO3, MYO1G, MFGE8, ADORA1, TUB, CDC42SE2, PTK2, ABL1, SCARB1, FCN3, VAV1, VIPAS39, RAB7B, HCK, ICAM5, PIP5K1C, CCR2, COLEC12

Column: jci-136-201621-s060.xlsx-Supplementnal_Table_3B-Unnamed_4
Genes (665): MRC1, LYST, PDCD4, LDOC1, SPAG11B, PRLR, CXCL2, LYPD8, ERBIN, WFDC11, OAS1, IRF3, MMP9, HMGB2, OAS3, CEACAM20, MACROD2, CD6, OTUD5, CCL27, CLDN1, DEFB131A, SNX3, FCER1G, DEFB135, E2F1, SCN7A, ABCD2, GPM6A, AHR, H2BC12L, NOS1, IL33, IL10RA, CSF2, DEFB108B, CA5B, PCSK1, DEFB129, RAB29, TLR3, LCE3A, PLAA, MICA, SEH1L, ABCC8, CSF2RB, ALPL, EPO, BCR, IL1B, CCR7, DHX58, HTN1, MPEG1, PDE4B, GSDMC, CHD7, ACE, NLRC5, IL36G, ADGRB1, LY86, LEAP2, SLC17A5, FGA, TMF1, NOD1, HLA-DRB1, SCARB1, C4B, NLRP1, CMPK2, C2, RAB1A, WFDC12, MAVS, PRKCD, CSF3, HCK, CD36, CHMP5, CASP1, MAPKAPK3, CAMP, EPPIN, UPK1B, HAMP, PLA2G1B, RAB7A, SHPK, CXCL13, DEFB136, PRDX3, KLHL6, TRIM6, LCE3B, PALM3, RAG2, PPM1E, CEBPE, RNASE6, TAB2, KRT6A, AKT1, B3GALT5, FABP4, CXCL10, CCDC80, ADM, PLA2G2A, AKAP12, PCK1, LCN2, ADAMTS5, SELENOS, GHSR, AKAP8, TLR4, PRKCE, GIT1, CARD16, GSDMD, VEGFD, UMOD, RASGRP4, IFNAR1, TFEB, IL22RA1, TICAM1, TIRAP, PLSCR4, NAALADL2, HSF1, CLDN3, HADHB, GZMA, RNF31, TREM2, JAK2, FOSL2, XBP1, TF, PLA2G6, SLC22A5, GBP7, IDO1, STAP1, CDK19, TSLP, DEFB110, CTR9, FCER2, NLRP3, ANXA3, H2BC10, HERC6, TUSC2, SNCA, MAOB, S100A8, NFIB, ASS1, GKN2, DROSHA, BPIFA2, IL6, ST13, PTPN22, DEFB130B, PGLYRP3, ADAM9, REG3G, CEBPB, DEFB112, CNR1, CASP3, CD274, IRAK2, TRDN, RNASE9, LTF, TNIP1, KMO, SELENOW, KLRK1, IRF5, S100A9, FUCA2, PRKD1, DEFB113, ACOD1, DEFB118, PENK, IKBKG, XIAP, H2BC12, CD96, NOS3, REG4, GCH1, CA3, CYP1A1, DEFB121, ADH5, THRSP, TAP2, DEFB107A, PTGER1, DEFB106A, IKZF3, IL27, MAPK14, BANK1, FGF10, HTN3, ABL1, MYD88, PGLYRP2, TNF, PPARD, SLC15A2, ANKRD17, PDCD1LG2, TNFRSF14, RBCK1, RNASE4, RARA, TMEM255A, DEFA4, IL23A, MAP2K3, STAB1, PTAFR, TNIP3, ISG15, TNFSF4, F2, NAGLU, ATP4B, MAPKAPK2, APP, MPO, ELANE, C4BPA, LBP, LIAS, IL36B, AZU1, CDK4, S100A7, DEFB115, SOD2, IL36A, EFNB2, FZD5, DUSP10, DEFA6, DEFB114, CD40, HDAC5, IL12B, ZG16, CLEC4D, FCGR1A, IL12RB2, TRA, HLA-B, LCE3C, BDKRB1, BTK, NFKBIL1, PCK2, ZNFX1, REN, SRC, GSDMB, HPGD, B2M, CCL2, DEFB131B, SLC9A9, DEFA5, ADAM17, THBD, MAP3K7, CCR4, RPS6KB1, NR4A1, NR1H4, HDAC2, CYRIB, FKBP5, FBXO3, C5AR1, RNASE10, DEFA3, FAM20A, TAC1, SRR, GPR15LG, ARID5A, CDC73, NLRP6, GJB6, PCYOX1L, C3, LALBA, PTGER4, SHC1, NOS2, SFTPD, CD4, TIFAB, DAO, NOCT, PTGIR, IL37, MR1, GBP3, CD24, IRGM, CFD, RNASE7, TLR9, HP, CXCL8, MAP2K7, NAGK, VIL1, IFNE, NUGGC, PRDX2, CNP, GFI1, F2R, CST11, IL17A, MAPK8, DEFB124, VIM, GATA1, NAIP, CPS1, CASP4, ADAMTS13, MEF2C, IL10, DEFB128, SELP, IL12A, TBK1, RHOA, CX3CR1, TLR10, TSPO, WNT5A, INAVA, WFDC3, TNIP2, RNF213, LILRB1, EDN1, COL6A1, AKIRIN2, IL38, RNASE3, ALAD, PPP1R11, DEFB103A, CNR2, DHX15, IFI44, CD14, RPL30, BCL10, WFDC13, SERPINE1, IL17F, PTGER2, GPX1, RNF5, ADIPOQ, RNASE2, CYP27B1, GBP1, JCHAIN, LOXL1, MBL2, DEFB123, SCNN1B, WFDC9, TNFRSF1A, ZFP36, GALP, FOXP3, PLCG2, FOS, TICAM2, EPHB2, IRF8, BPIFA1, NOTCH2, SYK, FOXP1, DEFB104A, NR1H3, SEMG1, EPX, S100A14, IL27RA, OPRK1, DMBT1, CAV1, ACP5, HMGCS2, NR1I2, SPN, IRAK4, ERAP1, HAVCR2, TLR5, TLR1, PTGS2, ANKRD1, WFDC2, HMGB1, ITGAM, CAPN2, FCAR, TRIB1, CXCL9, RPL39, IL23R, HNRNPA0, LPO, HLA-E, FCN2, CD1D, H2BC11, DEFB1, EDNRB, UGT1A1, COXFA4L3, RNASE1, NFKB2, NQO1, NLRP7, DEFB4A, CDH1, CXCL5, PRPF8, LYG2, FGFR2, MMP3, MLH1, OCIAD2, NLRC4, WFDC10A, CLPS, S100A12, LPL, BPI, SPRR2A, IL24, CEP192, FPR2, COLEC12, DCD, TREM1, UPF1, TRAF6, DEFB105A, RPS19, OPTN, LY96, SBNO2, CCL28, CCDC186, MS4A1, MMP8, WFDC5, NFKB1, IL6R, PPBP, CUBN, PRG2, LYG1, SLC11A1, TNFRSF11A, NOD2, FER, GBP4, LSM5, CCR5, RELA, MTDH, PI3, AQP1, SPAG11A, DEFB130A, CCL20, H2BC21, CTSG, ADH7, LYZL4, BIN1, SCGB1A1, GJB2, HLA-A, FGR, CXCL6, PYGL, CASP8, GPX4, CD180, SLC10A2, SLC7A5, REG3A, SPON2, MAPK3, MALT1, DEFB126, RNASE13, FAU, PAF1, PTGFR, NOTCH1, IL18, C4BPB, PYCARD, NR1D1, PGLYRP1, FGF19, LGALS9, CASP9, FER1L6, GFER, PELI1, FASLG, SMAD6, LYZ, TBXA2R, CALCA, BMP2, IL36RN, RBPJ, DEFB134, LACRT, TENT5A, TNFAIP3, LITAF, NPY, RAB14, CYP2E1, SSC5D, KCNJ8, DEFB116, TRIM41, LGALS4, NFKBIB, MGST2, DEFB125, CHGA, FMO1, RNASE8, GPC3, PGLYRP4, TNFSF8, ZC3H12A, GSDMA, LRG1, FGB, BCL3, CLEC4E, SLPI, GBP5, TAB3, PLAAT3, LTA, VGF, PABPN1, TH, NFKBIZ, DAB2IP, WASL, SHARPIN, P2RX7, CARD9, DEFA1, ANG, DEFB119, IL7R, DIO2, STAB2, CITED1, MMP7, STATH, VCAM1, TMEM229B, RNASE11, WDR83, RNASE12, GBP6, DEFB109B, ROMO1, OAS2, MARCHF2, IL13, CD68, HMCN1, SLAMF8, PRB3, NFKBIA, SLC30A1, PPM1D, GBP2, RIPK2, CD160, CD80, ADAMTS9, IRAK1, GNLY, RARRES2, TNFRSF1B, KYAT1, CHIT1, LRAT, PF4, IRAK3, RGS1, USP18, BNIP3, GPR31, SEMG2, EPHA2, TLR6, RPL13A, AXL, WFDC10B, PF4V1, CACTIN, AICDA, CASP7, ABCA1, TLR2, CFB, CD86, CFP, LILRB2, CRP, GSTP1, PLSCR3, VIP, RPS6KA3, SELE, DEFB127, IL18BP, PLAC8, IL1A, FCGR2B, DEFB132, LYN, MAPK1, LYZL6

Column: jci-136-201621-s060.xlsx-Supplementnal_Table_3B-Unnamed_5
Genes (103): FCER1G, CD209, HLA-DMB, WDFY4, CALR, ICAM1, KDM5D, IFI30, B2M, TRAF6, TAPBPL, HLA-DQB1, CD1B, SAR1B, RAET1G, HLA-DMA, RAB27A, PSME1, RAB32, HLA-F, ULBP3, PSMB8, HLA-A, CD8A, RAB33A, ERAP1, HLA-B, UNC93B1, IDE, CTSD, PIKFYVE, RFTN1, HLA-DRB4, CLEC4M, CTSE, RAB5B, CD1D, CLEC4A, ABCB9, HLA-DPB1, MFSD6, GBA1, HLA-DPA1, MARCHF1, RAB10, HLA-E, CTSH, RAB8B, FCGR1A, HLA-DRA, CD1C, RAB34, MPEG1, HLA-DQB2, ATG5, HLA-DQA1, FCGR2B, LNPEP, AP3B1, CTSV, ULBP2, HLA-DRB1, PDIA3, CTSS, RAB4A, HLA-C, FCER2, DNM2, ARL8B, AZGP1, CD74, CD1E, TAP1, MR1, RAB3C, CTSL, RAET1E, TREX1, ULBP1, SLC11A1, ACE, CTSF, RAB6A, HLA-G, RAB35, HLA-DQA2, MARCHF8, AP3D1, TAPBP, LGMN, HLA-DRB5, ERAP2, HLA-DRB3, RELB, RAET1L, HLA-DOA, IKBKB, EXT1, HLA-DOB, HFE, CD1A, RAB3B, TAP2
